Gene lists read by software from the paper's tables and supplementary files (Rummagene). Names were converted to human gene symbols, whatever the organism studied; row order is not kept.

Genes (60): SH3RF3, LRRIQ3, DLAT, SST, ISY1, PAIP1, ZFYVE21, PCBP4, FMN2, ANXA2R, AMDHD2, SALL4, PLPP2, CACTIN, TMEM267, ZNF345, OR2M5, TAB2, POU2F2, DCX, PLPP6, PIAS2, RPS3A, PATJ, SDR9C7, GPR39, ACVR2B, CALN1, MRPS27, REC8, SON, NAT2, TCF21, KLHL13, PLEKHO1, TRIM13, SLC30A1, SLITRK1, FOXR2, CTSO, ZNF572, CHFR, PAWR, MAP3K12, ALKBH6, ZNF587, PRRG4, RFPL2, BCL6, LDAF1, PHEX, ARAP3, UGT2B17, ODF2L, BPIFB2, FBXO32, RAMAC, ZNF454, PVALB, FAM111B
Column: pone.0033542.s011.xls-ClassComparison_late_vs_early_p-Unnamed_7
Caption: 94 genes were differentially expressed between our two examined cellular classes, OBNSC Vs. hENSC (**Table S3**)  Genes which are differentially expressed among adult human OBNSCs (class 1), and human embryonic NSCs (class 2).(XLS)  Click here for additional data file

Genes (1083): MRFAP1L1, COL4A1, TMEM179B, ATP9A, NIPA2, INTS3, MOB4, RPS28, CNOT6, ZNHIT3, SIGLEC12, EP400, SNRPG, ASCC1, TRIM3, TM7SF3, MED8, NDUFAF3, EIF1, GUCD1, KRTAP10-2, NDUFB9, ETV5, MRPL45, FKBP1A, PPAT, SH3BP4, ECI2, AKTIP, RYK, COPS7A, PACSIN2, ANXA1, RAB2B, STX5, REXO1, PBDC1, RSAD1, CDAN1, PAF1, CAMSAP2, PIGY, RPL35, SKI, LPIN1, PRPS1, SRPX, PARVA, MTIF3, ABCF1, PSMA2, HNRNPUL2, GRN, LACTB2, ZNF621, VPS4A, GTPBP4, NSUN2, TOP2A, ZFC3H1, RRM1, ANKRD49, PLIN3, ZDHHC16, FASN, UQCRH, YIPF3, TMEM8B, MRPS12, PHIP, ATF4, AIMP2, DHX32, WDR12, BEX4, YPEL5, HNRNPDL, SAAL1, TTC4, TBC1D14, TMBIM6, ENO2, MIEF1, ITGB5, ADO, NXF1, UBE3A, VANGL2, ENOPH1, RFXANK, MED7, RPSA, UQCRC1, RPL36, ANXA2, UBE2G2, AP3M2, CPSF3, PON2, COPA, SEMA6B, MRPS18B, LIPG, PRKCB, OCRL, SCD, PCNP, TTL, SEPHS1, ZNF33B, RNF181, EVL, SNUPN, PSME4, EIF3L, KTN1, TMEM218, NGDN, SON, UQCRQ, SLC39A1, NAP1L4, LANCL1, DIMT1, UST, CHMP5, ANAPC4, LEPROTL1, ATL1, LCMT1, DKK3, RAB8A, FOXO4, CD44, ATP5IF1, HEATR1, TLCD5, NHP2, MFN2, GGPS1, DCLK2, TYW1B, NUDT11, DCAF7, RBM22, SCRN1, MBNL1, TMEM98, MRPL17, PRPF4, IMP4, COL5A2, STK32B, WBP11, TRIM46, ARPP19, CLTA, NCBP2, RPL18A, HACD3, CIAO2A, SUMO3, ESYT2, SVBP, ADAR, MACROH2A2, RBM34, CNOT11, PFKP, TCEA3, RADX, SCARB2, TMEM14B, GLRX3, RCN1, TBC1D3F, DNAJC28, RTN4, NT5DC2, ESPL1, TRIM9, OAT, DDX41, PRDX5, ARMC8, CCDC102A, ALKBH5, SLIRP, CSTF3, MACF1, PRSS23, COA1, RIOK2, UNC50, ILF2, HNRNPAB, RER1, DAZAP2, TAGLN3, VBP1, CYC1, NSFL1C, MALSU1, RGS20, GLDC, ARHGAP19, DENND5A, HOXC8, CAMK2G, RTL8C, RPA1, CHPT1, CBX3, TSHZ1, HAGH, PEA15, GABPB2, EPRS1, IMP3, CLDND1, RPL36AL, TAX1BP1, NOA1, GLG1, ATP5ME, RHBDD2, TTC7B, UTP6, SLC25A44, TMEM14C, SNX2, UBAP1, TIMM22, COX4I1, UBAC1, NSA2, PRNP, CCNC, NETO2, GTF2B, STK25, CAVIN1, STARD7, GMNN, TLE1, S100A13, OGA, VEGFB, SETD1A, WARS1, SIDT2, CDK5RAP2, EEF2K, CKS1B, LRATD2, PTS, TIPRL, PFDN5, TMEM138, TIMM23, PPP2R5C, TCEA1, EGLN2, HSPA9, CASP2, CD74, SHCBP1, LRRC47, CORO1C, PPIL1, RTCB, ARHGEF18, SSBP3, GABBR2, DEGS1, ST8SIA5, MKRN1, PIAS2, ATP6V1B2, ZBED4, TMEM9, LDHB, DNMT1, GOLGA5, SLC44A4, SLC38A2, ANTXR2, KLHL42, PTPN11, DRAP1, PSMD10, TSEN15, GOLGA3, PEPD, FHIP1B, STOML2, SAMD15, HERPUD1, AMY1A, PCDHB2, API5, METTL1, FDFT1, PGK1, ILF3, PNMA1, EGLN1, COX8A, RHBDF2, RAB11FIP3, TOMM40, PPP3CC, CLRN1, FNTA, MSRA, OCIAD1, PSMG1, SVIL, GNL2, KDELR2, PRKAR1A, PTGFRN, S100A16, SS18L2, SERPINE2, MRPL15, MLLT11, PIR, TALDO1, PGAM5, CHMP1B, NONO, NCALD, PRCP, CHIC2, C1orf21, CTPS2, NUDT3, POLA1, TYRO3, LLPH, EI24, USP19, DDT, SUPT4H1, SLC49A4, SARAF, TP53INP1, SAR1B, IL18, METTL13, LRIG1, B4GALT5, CCSER2, ZHX2, HMGN4, PPP1CB, MAGED2, DAG1, LHX2, PLOD1, ACOT9, IDH3B, TMX2, PTBP1, TMED1, TACC1, NKIRAS1, JUN, PLTP, CALU, ANGEL2, EML1, TLE4, RBP1, CAP1, PDGFA, MAPK6, DHCR24, MED22, PSMC6, SNX5, HLA-DQA1, NTRK2, ZCCHC17, POLDIP3, EXOSC1, PSPH, ACTC1, TSPAN3, PPFIA1, CTNNA1, SCD5, INA, CCNDBP1, SEC16A, NDUFB8, ZDHHC7, UBE2A, HSPH1, TUBA1C, MSI2, DGUOK, DERA, NDUFS3, COMMD5, NIPBL, HACL1, CAPNS1, ENY2, PSMA4, PPP1R15A, ZDHHC9, PNISR, DDB1, MSRB2, TMEM126A, PPP2CA, LSM10, CIPC, GATM, SLC71A1, NRBP1, PSMF1, NFIC, GRSF1, COMMD6, BOP1, GLOD4, PSENEN, C1orf50, CARHSP1, GTF2E2, METTL3, SBK1, PPP2CB, CDK2AP1, CMC2, CAMK2D, HOXB7, SF3B2, SEC61G, COA3, ARPC2, CTPS1, TMEM9B, TRAM1, RNF213, MRGBP, UIMC1, UBE2Z, PSMA1, RSBN1, HMGN2, AK2, SNRPF, ATP6AP1, CBX2, CCDC34, PGK2, RNF121, SSU72, JAG1, DIP2B, RND3, PFKFB4, COL11A1, TXNDC12, ERRFI1, MTHFD1, UBE2L6, RPL39, PTPA, NSMCE4A, MRFAP1, FAM177A1, ORC5, RPL26, ZMYM3, TIMP2, RASA1, MED27, SOWAHC, NOMO1, THAP10, CHST10, CEMIP2, MINDY3, UQCRHL, LARP1, YBEY, CCDC12, ZBED5, IDS, POGLUT3, POLR1C, UBFD1, CCNB1IP1, NOP10, PPP4R1, PRIM1, PDCD6, JKAMP, VKORC1, TSEN34, AASDHPPT, MGST1, MPRIP, FAM184A, SUN1, CYFIP1, DPAGT1, MYADM, HCFC1R1, DBNL, WWC1, ASB1, MAP1A, H2AC8, H3-4, TXN, GAS7, ARL6IP5, ARHGEF2, OSTC, ASPSCR1, TRIR, MACROH2A1, MIB2, EMP1, EPDR1, CPT1C, LAMP2, ZNF14, HMGCS1, RPL23A, BRD7, FIGNL1, RPAIN, PFKFB3, CRYZL1, ZMIZ1, PARM1, PDLIM7, SNRNP27, COX6A1, STARD3NL, AHNAK2, RTN1, MRPS6, SH3GL2, MTMR9, WFS1, NME7, SAT2, HGS, SARNP, TBCE, GLB1, ATP6V1E1, ADGRG1, MACO1, CYB5R3, STK40, UBXN4, ATP5F1C, KIF3C, COQ2, MRPL41, COPS8, SPARCL1, BBOX1, C19orf53, MRPS11, AUH, RPS11, RAB9A, FLNB, PPP6C, YEATS4, SNRNP25, SMIM19, SNRNP70, LAPTM4B, IMMT, IFI27L1, PPT1, GTF2H4, SCRG1, SDHA, NELFCD, FOXN2, DUSP3, ELOVL6, GEMIN4, SMUG1, ZFP36L2, UHRF1, CD151, CASP3, RAB12, MYDGF, PQBP1, RXYLT1, GFAP, NAXE, ATP5PD, TMEM183A, EZH2, EIF2B2, TTLL3, DCTN5, ALPK2, PHF21A, POLA2, ATP5MF, TENT5B, NDUFAB1, SMIM14, ROM1, ANKFY1, RPL19, MPC1, AURKAIP1, GJC1, PCNA, HNRNPK, RPS6KB2, KDM5B, NUCB1, ATP2B4, AP2M1, HMGN1, ETFRF1, ARMCX2, HNRNPR, SETD3, KIAA1191, SOD2, SLC19A2, SZRD1, NUP205, MYOF, PSAP, GIGYF1, UBE2E1, SIPA1L2, CDK6, TRAM2, CHMP4A, TMED3, LRBA, FAM89A, NDRG4, ERAL1, ITGB1, PALLD, FUS, SET, NLGN1, ZNF419, TRIM66, PSME3, POLR2J3, GLIPR1, ANKLE2, QDPR, TBCC, TCEAL8, EZR, MKLN1, TEX2, MEA1, CTTN, ZNF787, ISG15, RPS15A, TRMT5, WDR1, SPECC1L, LDHA, COQ9, DIABLO, TBC1D9B, SUGP2, EDF1, SQLE, PODXL, PSMB4, POLR2G, HNRNPM, MCM3, DDX19B, TGIF1, MAP4K4, DMAC2, IGFBP3, RPS25, SLC22A23, RNF44, SDF4, MRPL53, TYMS, EXOSC10, NDUFS5, TRIM2, BTF3L4, RPL38, EXOC7, ARL5A, TAF12, RPP21, PPP2R3C, RPS6, RSU1, WASHC3, PSMC2, CYB5A, ANAPC11, RNF115, BHLHE40, HNRNPA2B1, UBASH3B, ZFR, PWP1, JMJD8, RRP36, CCN1, SLC20A1, B2M, CLPTM1L, TOP2B, MRPL46, OTUD6B, AP1S2, C8orf33, GAR1, PJA1, STX2, KLHL12, SLC25A39, EFTUD2, FNBP1, ACTR10, GTPBP6, MTMR11, TST, SLC16A12, PRPS1L1, DERL1, PAICS, ANXA7, NGRN, NUP88, BRPF1, ID4, OSGEP, CDV3, KIFAP3, HLA-DPA1, CCT8, TCF25, CCND3, NRCAM, GLIPR2, GPSM1, RPL22, QRICH1, EBNA1BP2, HADH, NICN1, PSMC1, LSM12, CBY1, NEU1, UBE2J1, PRDX6, TADA1, TMEM134, ASAP1, SMIM7, PURB, TSPAN9, CCL2, TOMM7, TAGLN, GLRX5, DERL2, REXO2, NPC2, DYM, SMC4, CASC3, STMN3, SHTN1, TMEM50B, CKAP5, CARNMT1, DNAJA1, ATP6V1G1, PLCB4, ARHGAP17, DUT, HCFC1, PHYH, TSPAN17, CCDC9B, WSCD1, NENF, RPL34, RAE1, CD47, PDCL3, BORCS7, CCND2, MET, RCAN1, BMS1, GINS2, HTRA1, FERMT2, ERBB2, RAB7B, FAM110A, RTF2, MRPS21, GPBP1L1, ZC3HAV1, CHN1, GLTP, ATRAID, CSHL1, CNN3, ACTG1, DHPS, YEATS2, SUSD4, CNOT1, ITIH5, IER5L, MMD, POMP, ACOT13, TTI2, HACL2, LEMD3, PAFAH1B1, MICU2, DOLPP1, NOP58, FBXO34, DDX21, HSPD1, ANTXR1, CHTOP, PGRMC1, GPS1, TUBA3D, EIF2AK1, MRPS26, MOXD1, TRIB1, LAMTOR2, HDAC2, ANO6, BATF3, TRIM8, MTX2, NCOA4, PABPC3, TMSB15A, FBXO33, PIK3R2, PKM, CCDC59, STX16, MRPL50, TBC1D19, UBE2N, APH1A, SIVA1, RWDD1, S100A11, ATP5MC2, ARID5B, PCCB, CDK2, ACSL3, PPP1R11, STX6, COX7C, CDC37, HADHA, TM2D3, TUFM, SKIC3, RPA2, TOMM22, RIC8A, KLHL9, GNL3, AKT1, YWHAZ, RTL6, YRDC, RACK1, SFTPA2, EBAG9, UBLCP1, BEX1, EIF4B, GLUD1, SPRYD3, SNX3, CA2, WAPL, H2AZ1, TATDN1, ATG12, HES6, KIF23, TNPO3, BRIX1, SAE1, ATF6, MAGEL2, MSMO1, RING1, NDUFA9, SRSF6, RMDN3, SRI, ATP6V1D, RALGDS, PSMA3, UROD, ZNF410, C12orf76, NSDHL, HSBP1, CIB1, TXNRD1, LSM2, FGL1, SEC23B, TRIM25, TBPL1, TM2D1, PCLAF, TMEM97, UBR2, DPYSL4, MAN2B2, F2RL1, DHRS13, TMEM126B, TMEM209, LGMN, CCNA2, RPL8, DCUN1D5, ACTB, TMX1, HOPX, MRPL18, PKD2, DUSP14, GIT1, DYRK2, DSTN, RBM17, BTBD3, SRR, TAGLN2, TMCO1, AKR1A1, OTUB1, UBR3, RASSF5, NIFK, TIMP4, USPL1, MAD2L2, CTNNB1, TESC, UBR5, IFRD1, CCR6, BCKDK, STK24, RAB3GAP1, BAG3, SUMF2, CYB5D1, CFDP1, RSL24D1, GLO1, FHL1, PGD, CLNS1A, SCG3, COMMD1, EPB41L4A, NPRL3, FTO, RNF19A, PSMD11, TINF2, ATP5PO, MRPL12, RBM10, MYO1B, HDAC1, TXNDC9, MRPL11, TXNDC17, TKT, PXMP4, AP3B1, ERP29, AZIN1, TPST2, ECHS1, NOP16, AIRE, REEP5, URI1, TCEAL3, CPNE3, HDGFL1, FASTKD4, LAMTOR4, ENTREP3, PAFAH1B3, COPS3, HNRNPH3, ACYP2, SF3A1, ATP6V0C, VPS53, TOMM20, PPP2R2B, SORBS2, AKAP7, DNAJC9, TMBIM4, EIF2B4, EPCIP, DDX18, HDHD5, ABCE1, S100A10, CAB39, CTNND2, DNAJC8, HNRNPUL1, RDH10, NT5C, CS, TTC3, KLHDC8B, DDX47, CXCR4, C3orf70, STMN2, MRI1, CEBPZ, SFXN5, SUZ12, MRPS16, EHBP1, DPM1, SAT1, SECISBP2, EIF4H, NLGN4X, PHB1, LDOC1, BRD9, VDAC3, CWC27, SLC75A1, SEC11A
Column: pone.0033542.s013.xlsx-differentially_expressed_OBNSC-Symbol
Caption: hENSC and OBNSC revealed that 1252 transcripts were modulated between the two cell populations (**Table S5**)  1250 modulated genes between human OBNSCs, and hENSC, 203 were up-regulated in OBNSC, and 1049 were up-regulated in hENSC.(XLSX)  Click here for additional data file

Genes (145): NFIC, CLTA, WAPL, FOXO4, TENT5B, LSM12, SLC71A1, PDGFA, DPAGT1, HDGFL1, FBXO33, TRIM3, STX5, CAMK2G, USP19, MEA1, TBC1D19, HNRNPM, TTC7B, CARNMT1, KRTAP10-2, TCEA3, MET, HNRNPA2B1, MACO1, TM7SF3, TLE4, TRIM66, RXYLT1, CSHL1, FOXN2, MIB2, SIGLEC12, AUH, RASSF5, PKD2, GIT1, CHIC2, CBX3, MOB4, REXO1, SNX2, PLCB4, MTHFD1, BRPF1, UBR5, HNRNPAB, TAF12, GTF2H4, TMEM134, SSBP3, PIAS2, MED7, GPBP1L1, HMGN2, ZFC3H1, FIGNL1, TNPO3, MRPL12, DNAJA1, ORC5, SON, NIPBL, MAGEL2, FAM110A, CFDP1, STX16, EGLN1, TSHZ1, NUP88, FGL1, SEMA6B, HNRNPK, NRBP1, ANKRD49, UBFD1, VPS53, FKBP1A, UBR2, RYK, TUBA3D, IER5L, PABPC3, SETD1A, PPP2R5C, RNF44, TGIF1, PRPS1L1, PRIM1, OTUB1, DCUN1D5, FAM184A, LEMD3, SLC19A2, H3-4, TRIM46, ARMC8, ACTC1, ACTR10, RSBN1, ENY2, EPB41L4A, ZNF14, SOD2, TCEA1, PURB, SKI, GIGYF1, CLRN1, PGK2, PNISR, PSMC6, RAB12, WDR12, FHIP1B, EZH2, FBXO34, CRYZL1, H2AC8, TBC1D3F, CHPT1, UBR3, PSMD11, RHBDF2, ROM1, SAMD15, LRBA, H2AZ1, KIF23, DYRK2, PDLIM7, CCNA2, HNRNPR, TTLL3, ZFP36L2, DDX41, ZNF419, PSENEN, NT5DC2, SFTPA2, ESPL1, RNF19A, HNRNPDL, PXMP4, CTNNB1
Column: pone.0033542.s013.xlsx-high_in_OBNSC-Symbol

Genes (941): RPS28, KLHL9, RTN4, FNBP1, COX8A, TRAM2, ARPC2, FUS, SLC39A1, ISG15, RER1, RING1, EEF2K, IFRD1, UTP6, HAGH, NSMCE4A, STX6, SRPX, PIK3R2, EZR, PRSS23, PRKCB, ENTREP3, C12orf76, TBCE, OCRL, SAE1, TUBA1C, PWP1, CAB39, TMED1, NLGN1, PPP1CB, EIF2AK1, NDRG4, HDAC1, PCCB, LSM10, STK40, DCLK2, TAX1BP1, OSTC, AKAP7, SMUG1, LRIG1, LSM2, SORBS2, QDPR, CPT1C, EP400, TM2D3, TSEN15, NOP16, RPS25, DIP2B, PHB1, SDHA, PLOD1, CTPS2, ANXA2, PCLAF, KIFAP3, UBASH3B, CWC27, PCNP, COA3, ATRAID, EIF3L, PJA1, TACC1, SIPA1L2, COL5A2, CCL2, B4GALT5, ATP6V0C, SUN1, GPSM1, CAMSAP2, UIMC1, HNRNPUL2, REXO2, AASDHPPT, HNRNPUL1, AURKAIP1, PRPS1, RTCB, GABPB2, PNMA1, NT5C, HSBP1, JUN, TCEAL8, MBNL1, PODXL, RYK, CNOT1, MRPL18, MCM3, EML1, MED27, DDX21, ATL1, ATP5IF1, SKIC3, FDFT1, HSPH1, MOXD1, HDAC2, COX7C, DPM1, MAPK6, UBAC1, COMMD6, ACSL3, PLTP, YPEL5, MYADM, TTC3, DDX47, COQ2, ATF4, SEC23B, SLC20A1, DNAJC28, UBLCP1, SS18L2, RBM22, CCSER2, SNUPN, ADAR, ACOT9, KIAA1191, RADX, TIMP4, KLHDC8B, WDR1, NSFL1C, PDCD6, VDAC3, CYB5A, CEMIP2, TYW1B, DHCR24, TOMM20, BORCS7, PHIP, DNAJC8, FASTKD4, NONO, TLCD5, ATP2B4, ALPK2, HTRA1, TRIM9, CLDND1, RACK1, SNRNP25, BATF3, UBXN4, BEX4, SLC49A4, POLR1C, UQCRC1, EI24, CXCR4, RPS6KB2, TXN, COPS8, PRNP, BAG3, IFI27L1, HNRNPAB, TMBIM4, TXNDC12, SCG3, ERAL1, AP3M2, TSEN34, SET, RASA1, CDK6, RAB3GAP1, ASAP1, RIC8A, LANCL1, MRPL50, GLRX5, PIGY, CCN1, CD74, STARD7, DENND5A, ATF6, POLA1, MRPS18B, PRKAR1A, EXOSC1, PPP1R11, LAMTOR2, RFXANK, STMN3, ZFR, SHTN1, C19orf53, S100A13, GTF2E2, TIPRL, PSME3, ANKLE2, HMGN1, CDC37, CCR6, METTL13, VPS4A, WFS1, SUMF2, ERP29, MRGBP, NGRN, GLB1, PFKFB4, SUMO3, PPP1R15A, ARMCX2, MRPL41, CSTF3, STK24, NDUFB9, TESC, SFXN5, BRD7, ECI2, ASCC1, STK32B, PSPH, EPRS1, FLNB, MIEF1, NOA1, TST, GTPBP6, PALLD, HGS, RPL34, NPRL3, PEA15, UQCRHL, NOP10, CTNND2, BMS1, MACF1, PRPF4, SLC25A39, HERPUD1, UROD, ZMIZ1, CHMP1B, RNF115, ASB1, PGD, CNOT6, EIF4H, DERA, TXNDC9, NPC2, RBM10, DSTN, ZDHHC16, HDHD5, ACTG1, ANTXR2, TTL, PTBP1, PIR, AKT1, ZNF33B, UST, ESYT2, ATP5MC2, CBY1, OAT, SNRPF, TXNDC17, SQLE, ATP6AP1, POMP, SECISBP2, PPIL1, TALDO1, CTTN, SNRPG, API5, ZCCHC17, EHBP1, PRCP, GLO1, PSME4, PHF21A, REEP5, LEPROTL1, URI1, SMIM14, HADH, TMEM14B, HES6, DHRS13, RBP1, TAGLN3, NUCB1, IMP4, UQCRH, NCOA4, TAGLN2, NDUFA9, ID4, THAP10, DHX32, SNRNP27, ZNF621, MRPS6, GEMIN4, CCDC9B, MRI1, S100A10, RNF121, MSMO1, COL4A1, HCFC1R1, PRDX5, CNOT11, PPAT, SEC16A, PPFIA1, SNX3, PAF1, GMNN, KIF3C, COL11A1, ARHGAP19, KLHL42, CTNNA1, FASN, WSCD1, SCARB2, POLDIP3, MRPL15, SIDT2, BBOX1, RBM17, SETD3, ACTB, SOWAHC, ZDHHC7, PPP2CB, NGDN, SERPINE2, TIMM23, ECHS1, WBP11, RAB11FIP3, CD151, RPSA, SZRD1, SLC25A44, C8orf33, PSMG1, NUDT3, RPL23A, RBM34, PSAP, UBE2Z, TCEAL3, NLGN4X, TMEM8B, PKM, PAFAH1B3, GLG1, CIAO2A, SVBP, ZBED4, YEATS2, NXF1, SF3B2, GABBR2, FHL1, PGAM5, SUZ12, ETFRF1, EPCIP, STX2, LAPTM4B, HLA-DPA1, TLE1, CD47, CAP1, HEATR1, CAPNS1, NCBP2, ARHGEF18, GLRX3, ARHGEF2, ITGB1, S100A16, S100A11, LACTB2, PTPN11, RPAIN, SPRYD3, C1orf21, EGLN2, TYRO3, POLR2J3, YWHAZ, MSRA, CDK2, GATM, TRIM25, TMEM98, DERL1, TRIM2, NUDT11, GLIPR2, YEATS4, FTO, DEGS1, VBP1, MACROH2A1, PGK1, RPL18A, TSPAN9, FAM177A1, AP1S2, RPL35, STARD3NL, EPDR1, NOP58, CORO1C, CPSF3, ATP5PD, PPP4R1, TTI2, DDX18, ARPP19, NSDHL, BTBD3, GAS7, CAVIN1, CHMP4A, BRD9, ACOT13, JKAMP, AZIN1, RPA2, ABCE1, AK2, RPL19, LCMT1, CLPTM1L, MRPS11, PON2, TOP2B, EBNA1BP2, CDK5RAP2, TMEM9B, EXOSC10, MAN2B2, RIOK2, PBDC1, CPNE3, ATP5PO, PSMF1, NDUFS5, ZBED5, TMSB15A, RPS15A, ANXA7, CDV3, MPRIP, RPL26, SSU72, ARL6IP5, TOMM7, RRP36, MRPS12, PFKP, CYFIP1, HCFC1, EIF4B, DCAF7, COA1, HACL1, HACL2, DBNL, CKS1B, MAP4K4, UBE2E1, PPP6C, GAR1, SNX5, SIVA1, FERMT2, CARHSP1, WASHC3, C1orf50, TMEM50B, DDB1, ALKBH5, MACROH2A2, LDOC1, SPARCL1, SLC22A23, UNC50, TEX2, INA, STOML2, IDH3B, PDCL3, RMDN3, UHRF1, ZNHIT3, ZC3HAV1, NUP205, GNL3, CCT8, B2M, SF3A1, RPS11, EIF2B4, MALSU1, MYOF, KDM5B, GTPBP4, TBCC, HLA-DQA1, PGRMC1, RPA1, RAB8A, RNF181, LGMN, PQBP1, BTF3L4, DPYSL4, MRPS26, TMEM14C, JMJD8, GRN, CCDC12, SNRNP70, ELOVL6, ARL5A, CS, SLC16A12, NAP1L4, LPIN1, SEPHS1, FNTA, UQCRQ, CCNB1IP1, MRPL46, UBE3A, HOXC8, TMEM9, DOLPP1, DUSP3, RND3, TRMT5, PLIN3, ATP9A, HNRNPH3, MYO1B, LHX2, PSMC2, WWC1, BOP1, RAB2B, TOMM22, CDAN1, CHMP5, NICN1, LRRC47, TMX2, ETV5, CAMK2D, SLC75A1, GLDC, ATP6V1B2, YIPF3, SLC38A2, SUSD4, TMEM209, GFAP, GGPS1, PTS, EBAG9, ANGEL2, IMP3, MTIF3, CEBPZ, ITIH5, GRSF1, NRCAM, USPL1, OCIAD1, RWDD1, VKORC1, ENOPH1, RSU1, UBE2J1, PPP3CC, TCF25, TOMM40, GOLGA5, SMIM7, HMGCS1, AP3B1, TMEM126B, RCN1, ZDHHC9, MTMR9, TMEM183A, VANGL2, PCDHB2, HSPA9, TP53INP1, TRAM1, RPL36AL, RSAD1, HMGN2, DERL2, CCND3, LRATD2, KLHL12, PARVA, PSMD10, DYM, MGST1, GLTP, RAB7B, TPST2, HACD3, MSI2, CCNC, EIF1, MRFAP1L1, NENF, TMEM179B, KDELR2, LARP1, SRSF6, IL18, DAG1, MTX2, CCDC59, MMD, COPA, TBPL1, PHYH, PPP2R3C, HMGN4, ATP5MF, CCND2, ERRFI1, RTN1, UBE2G2, CBX2, SEC61G, NAXE, VEGFB, MRPS16, DRAP1, COPS3, TRIB1, TRIR, MRPL17, DUSP14, TKT, ACYP2, UBE2L6, TMX1, ERBB2, MPC1, GLUD1, MFN2, GOLGA3, CCNDBP1, PSMB4, DCTN5, ZHX2, DKK3, ANXA1, DIMT1, GUCD1, NOMO1, GLIPR1, CMC2, SHCBP1, TATDN1, LDHB, EIF2B2, TYMS, QRICH1, ANKFY1, NEU1, STK25, PSMA1, TUFM, RGS20, MRPL45, PSMA3, ARID5B, TMEM126A, TXNRD1, NSUN2, TIMP2, CHST10, RTL8C, CYC1, MED8, RPL22, TINF2, MRPS21, RCAN1, SPECC1L, DAZAP2, NDUFS3, ATP6V1G1, ANAPC11, TM2D1, PACSIN2, DMAC2, RPL38, UBE2N, SDF4, SAT1, BRIX1, ABCF1, UBE2A, HADHA, ANAPC4, ANTXR1, ATP5F1C, PRDX6, LAMTOR4, RDH10, SLIRP, CKAP5, EVL, BCKDK, AP2M1, MICU2, COQ9, SMC4, METTL1, RPL36, NETO2, OGA, TBC1D14, PSMC1, RALGDS, COX4I1, RPP21, MTMR11, PSMA2, SUGP2, RPL8, POLA2, BEX1, DNMT1, IDS, MKLN1, RNF213, PFKFB3, ITGB5, SUPT4H1, MLLT11, PAFAH1B1, CHN1, MRFAP1, CCDC102A, GJC1, JAG1, MAP1A, DNAJC9, OSGEP, CA2, MRPL11, ANO6, RHBDD2, DUT, AMY1A, CASP2, NME7, ATP6V1E1, SH3GL2, TSPAN3, GINS2, EDF1, COMMD1, RRM1, GTF2B, CHTOP, CLNS1A, DDX19B, IMMT, TMCO1, RTF2, SVIL, NDUFAF3, TMEM218, CYB5D1, CDK2AP1, RAB9A, UBAP1, SARNP, ASPSCR1, GNL2, IGFBP3, HOPX, CD44, CIPC, SEC11A, MRPL53, NIFK, TMBIM6, ZMYM3, SRR, CIB1, NCALD, TSPAN17, MINDY3, SAR1B, PARM1, WARS1, C3orf70, PEPD, PTGFRN, CYB5R3, MAGED2, HSPD1, RSL24D1, TMEM138, ATP6V1D, NTRK2, TIMM22, PPT1, SAT2, SRI, KTN1, ADO, COPS7A, OTUD6B, LDHA, SAAL1, ZNF410, CNN3, MSRB2, ZNF787, MYDGF, AIMP2, CASC3, APH1A, NSA2, SCRG1, DGUOK, PSMA4, ILF3, GPS1, PTPA, SARAF, PCNA, ATG12, EMP1, EXOC7, HOXB7, RPS6, SBK1, NELFCD, POLR2G, TAGLN, AHNAK2, TMEM97, NHP2, ARHGAP17, LAMP2, MKRN1, CASP3, MAD2L2, NDUFAB1, RAE1, CTPS1, NIPA2, PPP2CA, F2RL1, ATP5ME, CALU, BHLHE40, SH3BP4, TBC1D9B, AKTIP, PAICS, YRDC, ENO2, AKR1A1, DIABLO, PFDN5, NDUFB8, SCD, CCDC34, POGLUT3, SCD5, TTC4, TADA1, SCRN1, PPP2R2B, AIRE, DHPS, RTL6, LIPG, MED22, GLOD4, NKIRAS1, ILF2, STMN2, TRIM8, METTL3, DDT, ST8SIA5, COX6A1, COMMD5, SLC44A4, ADGRG1, TOP2A, SMIM19, INTS3, YBEY, EFTUD2, FAM89A, LLPH, RPL39, TMED3
Column: pone.0033542.s013.xlsx-high_in_heNSC-Symbol

Paper: PMC3317670
